Paper: PMC11349632 (part 1 of 4)
Gene lists read by software from the paper's tables and supplementary files (Rummagene). Names were converted to human gene symbols, whatever the organism studied; row order is not kept.

Column: Table1.xlsx-D60-Gene
Genes (1232): DOCK4 CACNA1E CXCL8 PTGS2 AMDHD1 AKR1C3 PTGDS ANKRD44 ZNF75A HES1 EPAS1 DYNC2LI1 SELENBP1 DOCK7 CNST FREM3 VPS50 ZBTB25 FKBP5 CAMTA1 EME2 CCDC91 FKBP1B TCP11L2 C12orf42 RNF130 KANK1 LILRB4 KIF11 VIL1 ITGA6 ATXN7L1 ITGB2 GYPE KIT BTNL8 ICA1L UFL1 GBP4 TTC5 SCARB2 UROS MPZL2 LRRC37A SYNCRIP MRC1 STAB1 CHPT1 PDK4 FGFR1OP2 CD40 CEP55 FKBP8 SAMD9L TTC16 ZNF831 PLCL1 ENPP2 NAV1 DEMA1 CADM1 TGFA CCDC191 DHRSX RHOBTB3 EPS8 CPEB2 ZNF585A IGK GNGT2 MCOLN3 BPGM BARD1 CNOT4 BACH1 SGMS2 CEACAM6 PRDM5 DPH1 SIGLEC10 LGALS8 SLITRK4 FAM161A ZNF703 CEACAM8 HBD BLTP3B ABCD2 MTARC1 SLC46A2 TLR6 CMKLR1 ERICH1 TP53INP2 FEZ2 GNG2 PPWD1 SBK1 CUX2 IL15RA HLA-DRB4 KATNBL1 PTPRJ CCDC163 FCER1A N4BP2L1 DACT1 LHFPL2 UBXN2A BMP8B KIR2DL5A GUCY1B1 RPS6KA2 PTGDR2 RPS15A TNNT1 CA4 ALPK1 POLR2K LRRN1 SLC25A17 ANGEL2 VAMP5 ZNF697 AKIRIN1 TSPAN16 SKIC3 TKTL1 HIVEP3 FCGR2B PRORP PHTF1 RANBP10 BCR SRGAP2 MRPL30 P2RY12 AVIL NLRP7 MAF ASF1B FHIT CDKL1 DDIT4 S100B SCD EIF1AY CAMKK2 SMAD5 OAS2 EREG APOBEC3B FOXP1 FAM241A SRSF6 CCL3 TTC21A DPF3 RAB13 HPS3 ARL17A EXOC5 COL4A4 ELAPOR2 TSPYL5 MXRA7 MAFF CBR3 IFIT3 ZNF438 GADD45B ARK2N BMPR1A PRH1-TAS2R14 ARL13B SNX19 LIPA TULP3 FBXO9 CTNNAL1 CEP128 RIMKLB ZFP14 SPTLC1 ANKRD22 UBE2Q1 ASGR2 GSTM3 CLEC4C PLEKHG1 NTPCR ABCA1 ELAPOR1 MGAT4A KLF7 TRIM37 ZNF557 CLEC12B IGLL5 LETM2 ZNF514 SESTD1 SELENOI FYRD1 AGER CES1 KLHDC7B NEXMIF AHI1 ZFP57 SEC14L1 SLAMF8 CYP27A1 MPO DRC8 PLEK SCN3A LIMK2 PLSCR1 KLRG1 PEX6 FCGR1A CST3 SMDT1 HNRNPM TPST2 USP9Y STRBP RBM14 NRG1 INTS10 SLC16A7 TRPM6 EAF2 CATSPER1 ZKSCAN3 MARCO PIK3R6 DHRS9 LZTFL1 BOC OLIG1 TSPAN3 GPR84 MYO5C RAB20 NRN1 PAWR ACCS TCF7L2 TMEM150C LOC400499 FASLG ASPRV1 PF4 ITCH FKBP1A RRM2 OSBPL10 HSP90B1 ABLIM3 IL1B NDUFAF4 GPR174 ELOVL6 EGF ALG14 SLC24A3 DNASE1 CFAP58 KCTD15 GNB4 CD36 CSGALNACT1 ZNF677 ZNF396 PPBP PLEKHA5 TNFRSF21 GLB1L KCNMB1 TFEC RALGAPA1 LTA SLC16A10 LIPH ODAD4 NR1H3 PCLAF ANKRD13A CCR3 ACTA2 CLCN4 FCRL5 CRISP3 POLR2J2 IFT38 HBG1 LIAT1 PPP2R2B CLTA PDGFD SYNJ2 QKI ARHGEF40 SAMD4A PASK YWHAZ KYNU C17orf100 TFG ITSN1 SYNC PLGLB2 BTNL3 PSMB2 PI3 NSUN7 FOLR2 TMEM176A SLC11A1 HLA-DQA1 NFXL1 SNRPN MSRB2 RNF144B DOK4 HMBOX1 SLC9A7 BEST1 TPD52 CRACDL COPB1 ARHGEF12 AFF1 OLFM4 RAB36 ABCB4 LCP2 DAGLB TSLIG3A ZG16B DDIAS CETN3 EXT1 SPINT1 PTPN2 MRS2 GPNMB SECTM1 PHACTR1 VPS9D1 RMND5A IL18RAP GSTZ1 HDC PGM5 H2AC8 CCNG2 FXYD6 ZNF793 PDE4DIP NMNAT3 HRK HNMT SFMBT1 LTBP1 TUBB1 ST6GALNAC3 LGALS2 WDR11 HBG2 IKZF3 NME7 KLHL3 MS4A3 PRMT2IP FAM184A PCDH9 GRAMD1C GNAL MAP7 ASPH TOP2A AMIGO1 P2RY14 PTGR3 MGA ADHFE1 DNASE2 IFI27 KIR3DL3 TICAM2 MYLK JMY WASL UBA6 NR2C1 TMEM140 CHN1 CCR1 RSAD2 IL1RAP SHTN1 C3AR1 CA1 PTX3 C12orf75 CCDC71L THBS1 NLRP2 S1PR3 KPNA5 SNCA FMO5 FAR2 RAP1GAP2 NPFF TJP2 TMEM252 LAMP3 DDX3Y CPM SORT1 SLC39A8 EML4 H3-7 ERAP2 HEXIM2 EEF1AKMT3 HGD SLC35D2 POMZP3 MRPS30 DLG5 PTGES OCLN TRAF3IP3 TMEM107 NECAB2 IFIT1 MPL MMP8 ACP6 SLAMF7 IGF2BP3 CLEC1B AK5 MUC20 EPB41L3 INSC MEGF6 HPSE NIBAN3 KIR3DL2 ATP8B4 CEP63 MACROD2 FGFR2 VPS35 FMNL2 ETV7 MTHFSD IGSF9B STON2 DNM3 PSMG4 CD101 TAP2 PTGDR CACNA1A ATG10 HMBS SPIN3 EPSTI1 C4BPA TLR10 PEAR1 RNASE4 NAP1L3 RGPD1 F11R GAS2L1 SLC6A16 TET2 MUC8 OTUD7B GMFB HPS1 FAM50B ZSCAN12 AARS2 SIPA1L1 USP6NL WARS1 SPIB QTGAL MZB1 SPIDR RANBP9 KDM5D WASF3 ZNF624 CDH2 FNIP1 OSBP2 YEATS2 TIGD1 EMC1 PRKDC ZFP69 CACHD1 RDH13 SYNE1 PSPH TUBB2A LMBRD1 RPH3A GAS7 TTC3 TRAPPC13 ETV5 VAMP4 P2RX7 MOSMO FOXH1 KIR3DL1 WNK3 CCDC50 LACC1 MPHOSPH9 HPGD GALNT2 ZFP82 SCO2 PDE5A PRSS33 ISM1 RUNX2 KIR2DS2 TAFA2 FSD1L ADGRG1 TPM1 XAF1 SSBP1 NELL2 LPAR1 EIF4G3 NEXN CARD8 PARP14 CCDC17 FZD2 EPPK1 PALLD RBBP4 METTL8 C4orf33 ZNF662 SERPINA1 NR1D1 RNF145 PF4V1 ERLEC1 SLC3A1 NAP1L2 VSIG10 CYBRD1 ZMYND11 PRELID2 SSPN BIRC5 CAPZA1 FAM174B CNOT9 SERPINE2 ZFR COLGALT2 PRKD2 ITIH4 ATP13A3 TMEM156 MINAR1 SLAMF1 UBR2 GDPD5 METTL6 GATA2 CEACAM1 CDC42EP2 CENPA MAP3K20 FBLN5 TRIM51 PLA2G4A PADI4 ZNF224 ITGB3 ZBED6 SPATS2L CHST7 TARP ZNF254 SLFN5 SF1 NT5C3B MFHAS1 DENND1A VSIG1 RNASET2 AFAP1L2 LILRA3 FBXO6 SMCO4 SERPINF1 G0S2 GPAT2 H4C8 CXCL10 JDP2 MCTP1 ANXA2 VNN1 HNRNPLL TTN PAQR6 KIR2DL1 GPR22 LAX1 OASL KIR2DL2 YBEY DMGDH TCN1 ESAM UTRN TUBB6 NASP COL4A3 MS4A4A SPTB IL5RA NUP155 TNFRSF17 RPS20 NPAT RTP4 CELSR3 DDX17 LY6E CDC42BPA SCLT1 TMEM204 S100P CXCL5 TMEM272 GART ARHGEF7 CLC FGF13 SPATA13 SEPTIN7 BATF3 SELENOP IFNLR1 MICAL2 CD300LB DAAM2 ZBP1 PTPRM GOSR2 PRRT3 MYO6 FKBP9 CENPW TESC ZBTB16 TMOD1 SLC30A6 CTSL CBX5 HCAR3 GRB10 SUPT3H WDR41 ADAMTSL4 MRTFA SERPING1 CYB5B ITGA9 PAPOLA BLVRA STAT5B SNX16 ANKDD1A DNAAF11 ERV3-1 CCL28 FARP2 TSHZ2 PIAS2 CBS YTHDF3 AKAP19 CIMAP1B PROS1 TRIM58 GGH LPGAT1 DTYMK GTF2A2 ACP3 LUC7L3 PKP4 CLK4 WSB1 KAZN TBC1D9B TPST1 FBN2 PAK2 GP1BB FCRLA H1-3 MYZAP RAD54B RGS1 ADAMTS17 NKTR GSTM4 FAM3B NEK3 RCAN3 BLOC1S5 BOD1L1 CTIF IQCE SPATA20 IL1R1 CFDP1 ENDOD1 CA2 GPAM GLOD5 EIF3C MCTP2 GIMAP8 PLAGL2 ZNF682 LTBP2 RGMB VSTM1 ZNF80 ANKRD55 SYTL4 NUP160 HELB IFT80 TCL1A CPA5 ZDHHC21 ST14 ABCC5 CCDC146 GBP1 ASGR1 ZNF496 AURKA HLA-DQB1 PDE9A RMI2 NCK1 ZFP36L1 APOL6 SLC67A2 AMFR SDC4 RALB PTCH1 CENPV LILRA5 LY96 AFF3 CDKN2B NME8 ARG1 PPARGC1A DRC2 RAB30 LARGE1 TNFSF4 SERPINB9 IDO1 MAP4K3 TNFAIP6 CLEC7A ALDH1A1 DDI2 DISP1 SRR CEBPE CCDC127 SH3RF3 KIF5C ATP5F1E CARMIL1 LNPK PML PDZD8 BTG1 CEACAM21 BACE2 NET1 GNG11 FLNB SCAPER CNTNAP2 LGALSL PRXL2A STAT1 MTMR2 CMPK2 MAP3K2 SRSF3 TLR7 CCAR1 MRC2 CPT1A SLC4A1 SSBP2 H2BC5 B3GNT7 CPA3 JAK2 ATP8A2 ZFHX3 MILR1 ADAM23 TPGS2 KLF5 MAPK1 PLAAT3 CHI3L2 ACAT1 TGFBR3 MED7 EHD3 FBLN7 PMEPA1 UBE3B STXBP5 MYOF KIAA1671 OFD1 SULT1B1 DRC12 PRUNE2 DKK3 FBXO32 GEMIN8 FCRL1 SELP BRAF GZMB RPH3AL ACER3 HEY1 CLN8 ZNF883 SCD5 PABIR3 PPP6R3 SIRAL2 CHM CLN6 TSHZ3 MBP DENND2C CCRL2 FRMD4A NBPF3 DPP4 TRIM6 TRPC1 MEST NETO2 STARD4 RHBDF2 RABEP1 PLD1 SUSD4 DNAH7 RIOK3 SLC25A37 CASP5 XKR6 PRR4 FCGBP PARVB DUSP5 ABCG1 DHRS13 ABCC3 DNAJC13 NR6A1 PPP2R3A IL15 FANCG NKX3-1 IFI6 RUMY1 EXOG RNF213 ADAMTS5 AOC2 COCH LSMEM1 KLF12 LMTK2 FCAR TGM3 HRH4 TCEA1 MAN1C1 FLT3 SPP1 KLF1 FXR1 TMEM176B CAPRIN2 ANKRD10 LINS1 TOR1AIP1 KLHDC10 AHSP IFIT5 THBD CLEC12A FBXL13 SMARCB1 FRRS1 ZNF846 AFDN CLEC2B ZNF154 GBP5 TAGLN S1PR5 SPRY1 RAD23A ADAT2 F13A1 ZSCAN30 PFKFB2 ULK4 ACSL4 PERP TMPRSS3 CLCC1 FHDC1 SLC1A4 TYMS TCEA3 TRIM13 MORF4L2 RGPD5 COPZ2 IRF5 PLGLB1 ZNF880 GALNT14 KMO PREPL DNAJC15 MIX23 FLACC1 ANK3 NOG CMTM5 SLC45A3 LYZ FAS TSC22D1 RPL14 GTSF1 GUCY1A1 MYOM2 KLRD1 FGD6 CABIN1 SPECC1 CLIC5 UBE2Z SASH1 EPHB4 CYP1B1 SLPI HIPK3 IKBIP UCKL1 MME GAL3ST4 TENM1 HDAC9 CD9 UTY CNPY3 TENT5C ZEB2 TESMIN RNASE1 ARMH1 SGPP2 NMT2 AP3M2 ZNF33B ICAM4 NRCAM CXCR6 PROM2 CYP4F2 RAD50 DRC9 ZWINT BATF2 GM2A JUP NKIRAS1 H1-0 RSKR HLA-DRB1 ZNF10 BPI ATP9A RILP CPED1 HLA-DPA1 C1orf56 MICAL3 GPR34 SPAG16 METTL22 PRRG4 PRSS23 LEPR CENPU PRICKLE1 ANG GYPB ZNF502 FUS TMEM86B PDPR CFAP97 FBXO45 CEP19 MAPKAP1 SEPTIN10 NEDD4L TIMM23 TTC21B HLA-DOB ZCCHC2 CD274 LIN52 UBE2O H6PD TMEM185A GFI1 RPS4Y1 TDRP DGKG GLUL PKIG LGALS12 KIAA0319 PRPH2 CDC34 TRIM7 SYNM BCL2L11 LMNA DAPK2 RMDN1 ALOX15 PMP22 CELSR1 PSRC1 PRF1 TSEN2 KIF16B CD38 ARHGAP6 ELOVL4 TNFRSF13C EFHD2 TMEM273 SEC22B MMP25 B3GAT1 RPGRIP1 SIGLEC8 DIP2C ZNF718 HIPK2 CD68 ARMCX1 CFH CD177 SIRPD ZNF567 CDADC1 MS4A14 SPON1 IGH XPO7 MITF ZNF638 RPS23 NCAPH2 FECH SLC37A3 CTSB CD151 PPM1K EPHX2 TAGAP SEMA4C FAM167A RGL1 SLC49A4 NRGN UBE3D CAMP DPEP3 CALD1 BCAT1 SCAI CAMK1D ENPP5 CALHM6 ATF6 IFI44L USP51 ELAVL1 RYBP DCUN1D1 SMPDL3A LRRN3 EPHA4 SEMA3C SPX MYO7B TMEM144 MTUS1 TSPAN2 SYMPK ZDBF2 EHBP1 MARVELD1 PLA2G7 NT5E BEND7 CD47 TM2D1 ERN1 RHEX CD1A LEF1 C5orf24 FRMD3 AIM2 GPR82 CUL3 ALOX12 SLC8A1 PPFIA4 GATM CFLAR ANKRD20A1 ECRG4 H3C3 H2AC7 GBP3 CD59 CCDC32 KLHL14 RNASE2 LRRC8C DUSP4 SLC44A1 BCL2 SLC35G1 CCDC149 SLC22A16 PLEKHG3 GYPA MS4A7 SPRED1 NUDT4 ADTRP PTPRN2 ZBTB44 MIA2 DPH5 PPAT EIF5A KNL1 SHOC1 DGCR8 GCNT2 MKRN1 RPL31 CEP89 TBX21 KLHDC8B ROBO1 DCAF12 EMP1 PECAM1 CCDC7 B4GALNT3 PRR5L RAB27B AGTPBP1 PAM AVL9 RGCC TNIP1 KLRC3 NARF

Column: Table1.xlsx-D60-Cluster_representative
Genes (1133): SIRAL2 SYNCRIP PAM CTNNAL1 ULK4 DRC9 KLF12 KIR2DL1 RALB ADHFE1 AK5 SERPINF1 FCGR2B IKBIP SYMPK SF1 CCDC71L GDPD5 ITSN1 ASPH COLGALT2 CLTA CENPW METTL8 CLCN4 ABCA1 ISM1 SLAMF8 SLPI PRPH2 ATP9A ITGA9 PDE9A RAB20 RBBP4 FGFBP2 BCL2 CYBRD1 ELAVL1 SUSD4 CAPZA1 PDE5A CFH CFLAR AP3M2 PAQR6 CMTM5 DOK4 GP1BB NIBAN3 HSP90B1 CDC42EP2 RBM14 BMP8B TICAM2 MIA2 DGKG AMDHD1 CCDC191 PRKDC HDAC9 PPP2R3A HNRNPLL PMEPA1 LCP2 CBX5 TM2D1 ZKSCAN3 CACNA1A ZBTB44 SCD BCAT1 ANGEL2 PALLD MRPS30 ZBTB16 KIAA0319 MRC2 HIPK3 CNOT4 H1-0 SGPP2 CADM1 KIR3DL1 SLC3A1 CENPU TMEM185A TMEM144 TSPAN3 MPO MEGF6 LMNA PF4V1 PLA2G7 GLB1L KIF5C PABIR3 TAL1 TMEM107 CYP1B1 THBD OTUD7B RAD23A PDE4DIP C17orf100 TCN1 ZNF585A CD36 PSRC1 FGD6 EMC1 VSTM1 AFDN EAF2 PPP2R2B RGCC DHRS13 MMP9 TMEM176A PFKFB2 FAM3B EML4 NUDT4 TNFRSF21 PECAM1 SPX DAGLB ANXA2 GART SEPTIN7 CTSB IQCE GSTM4 ASF1B HBD ZNF638 ZFHX3 DPEP3 ACP3 ARL13B SMAD5 IRF5 ZNF682 JMY TP53INP2 RPH3AL GGH GTF2A2 NEDD4L OCLN NETO2 FCAR IGK ADAMTSL4 MICAL3 SPRED1 FCRLA ECRG4 FBXO32 CLIC5 KLHDC7B DNAAF11 ENPP5 GFI1 TGM3 GNGT2 TUBB6 HRH4 NDUFAF4 PDZD8 RAB30 DOCK7 ZNF883 SESN3 CBR3 GIMAP8 SPON1 AMFR SERPINB9 KLF1 ERICH1 CFDP1 EIF3C CFAP58 TRIM7 GEMIN8 STAT5B CLN6 FOLR2 STRBP ZMYND11 TMEM272 PAPOLA PMP22 LMTK2 PRSS33 BMPR1A MME PRR5L BOD1L1 ATF6 FEZ2 LILRA5 CD1A MPL IFT38 ADTRP TRIM37 NFXL1 LIN52 MYZAP COX7B CSGALNACT1 ZNF624 RAG1 SELENOP RPH3A H2AC8 CST3 TAGLN RHOBTB3 NUP160 SIGLEC8 PDPR ZNF718 TSC22D1 EPB41L3 UBE2Q1 F13A1 FREM3 TSPAN16 CTSL ARL17A LRRN3 C3AR1 PTPRN2 GPR84 HLA-DRB4 LNPK GTSF1 CARD8 HELB TTN CES1 TNNT1 ATG10 DLG5 TCP11L2 QKI FAM50B TNIP1 RALGAPA1 DOCK4 CMKLR1 CDKL1 SNX16 DAAM2 TTC16 S100B SASH1 TOR1AIP1 NT5C3B TRIM6 CEP63 HNMT CD9 CHN1 TRAPPC13 SIGLEC10 ZSCAN12 ODAD4 FAM167A SPIB SLC30A6 TMPRSS3 ARHGEF7 PCLAF BACE2 BACH1 GYPB MAP3K20 AGTPBP1 PTGES OSBPL10 IFI27 SERPINE2 TLR10 RPS6KA2 UTY PHACTR1 PTGDS MILR1 PRRT3 ARHGEF12 MPHOSPH9 ALDH1A1 NKTR RPL31 CENPV TENT5C STAB1 ZNF254 YEATS2 SSBP1 ADAM23 FKBP1B GATM NR6A1 MGAT4A ZNF662 H3C3 FRMD4A ATP5F1E NKIRAS1 ELOVL6 FBXO45 YWHAZ PAK2 CRISP3 PPP6R3 SLC16A10 ACAT1 PTGR3 MTHFSD PPFIA4 PARVB STXBP5 KANK1 GNAL PTPRM GAL3ST4 WASL CCAR1 SH3GL3 SLC45A3 WDR11 CLC ANK3 RMND5A RAB36 ZEB2 PLA2G4A RGS1 UBA6 DMGDH MPZL2 APBA2 H2BC5 CACNA1E PAWR MRS2 EME2 TMOD1 FKBP1A FRRS1 FSD1L PGM5 RUMY1 H2AC7 CUL3 KATNBL1 SERPINA1 CEACAM1 ETV7 IL1R1 NME8 LTBP1 AFAP1L2 SCAPER LYZ LAX1 TSPAN2 PLEKHA5 IL1RAP PLAGL2 SRGAP2 HEY1 KCNMB1 VNN1 CCL28 APOBEC3B GALNT14 PSMG4 MS4A14 CATSPER1 ELAPOR1 DNM3 SPINT1 ZNF75A RSKR TLR6 RPS15A RNF130 CNST CENPA KLRC3 FHDC1 RNF144B FCGBP GUCY1A1 PHTF1 CHPT1 MTUS1 DPH1 HIPK2 OLIG1 PIAS2 BTNL3 BOC HPS1 TPST2 C4orf33 AVIL SLC37A3 H1-3 ZFP14 ANKRD10 NEXMIF FCRL1 ZBED6 TRIM51 DYNC2LI1 HEXIM2 TTC21A AKAP19 MAPKAP1 RNF145 KNL1 DNASE1 RAP1GAP2 ATP8A2 SNRPN TSPYL5 PRR4 NEK3 PTPN2 SYTL4 PDGFD AGER AVL9 FOXH1 DUSP4 SGMS2 EHBP1 MED7 PEAR1 DRC2 PPAT ZNF396 CNOT9 POLR2J2 XKR6 CTIF B4GALNT3 PLEKHG1 RGPD1 CABIN1 ABCD2 RMI2 BAG1 POMZP3 KAZN SPATA20 METTL22 TPST1 DPH5 TCEA3 MCTP1 ARMCX1 TTC21B RYBP NAP1L2 CCDC163 DCUN1D1 IGSF9B IGF2BP3 SMPDL3A SMDT1 TSEN2 VIL1 LSMEM1 RNASE2 EPHA4 CXCL8 ARHGEF40 JDP2 PPM1K VPS35 HNRNPM MMP25 ZNF703 RPS23 ADAMTS17 KIT GNB4 COL4A3 ROBO1 DDIT4 PTX3 ACSL4 HEMGN B3GAT1 SLC11A1 DDX17 BRAF CPED1 ZNF80 DPP4 IL15 SMARCB1 CD47 PPARGC1A FYRD1 RDH13 MEST RSAD2 MYOM2 FKBP9 MRTFA ERN1 SELENOI INSC SLC9A7 GM2A CCDC149 LETM2 SNX19 NASP MAF MXRA7 HLA-DQB1 PRICKLE1 RPS20 MS4A4A IDO1 SULT1B1 MCTP2 ABCB4 DNAJC15 FUS BATF3 ZFP36L1 PRUNE2 RRM2 CD68 DNAH7 BATF2 NEXN NR1H3 ADGRG1 FZD2 ZNF10 FXR1 HMBOX1 TSLIG3A DDIAS ITGA6 ALOX15 NPAT PLGLB1 UBR2 CCRL2 MS4A3 ENDOD1 H6PD PTCH1 SLITRK4 GLUL RNASET2 TET2 RIMKLB TJP2 ZNF880 SPATA13 CALD1 ETV5 SYNE1 CCDC91 MACROD2 HPGD FASLG RPL14 THBS1 MYO5C CCDC17 SCO2 G0S2 PRH1-TAS2R14 LGALS2 TSHZ2 B3GNT7 PRSS23 CLEC12A SLAMF7 N4BP2L1 KDM5D CD300LB RPS4Y1 CELSR1 TMEM204 CHST7 BPI TGFA OFD1 CPA5 ZFR CCDC32 PLCL1 CAMTA1 CNTNAP2 RXRA ZNF793 SCAI ERLEC1 F11R USP9Y DENND2C ZFP82 ISG15 LILRA3 STARD4 SPTLC1 IGH SLC49A4 SRSF6 ELAPOR2 PTGDR ANG ABCC3 EIF1AY SPECC1 NRCAM ABCG1 GUCY1B1 MTMR2 CLEC2B MTARC1 HPS3 SLC44A1 BPGM TAGAP RGPD5 ALG14 CUX2 PIK3R6 TESC ZFP57 MINAR1 TRAF3IP3 PKIG ICAM4 PSPH PPWD1 FLNB MAPK1 FXYD6 VPS50 FBLN7 RUNX2 AURKA EPAS1 CEACAM8 EFHD2 RPGRIP1 SLC46A2 NTPCR KYNU NPFF BCR CAMKK2 DACT1 FOXP1 ANKRD20A1 HGD UBXN2A ATXN7L1 KLHDC8B TIGD1 SPAG16 CDADC1 JAK2 UBE2O EEF1AKMT3 ITIH4 FCRL5 SSPN TNFSF4 FGFR1OP2 PDK4 SYNC LGALSL RANBP10 SCN3A SLC22A16 CLEC7A KLF7 NLRP7 MICAL2 RHEX FGF13 SEC22B SLC35G1 MARVELD1 CA2 DTYMK LRRC37A TSHZ3 UCKL1 GPR174 RNF213 TMEM252 TOP2A C12orf42 GPNMB FBN2 CEP55 C1orf56 ARK2N AKR1C3 ALOX12 ST14 EPS8 MOSMO SESTD1 ELOVL4 NR2C1 RAB13 TCL1A MRC1 MGA FAR2 H3-7 IFNLR1 LPAR1 FNIP1 METTL6 PRXL2A LARGE1 ZNF831 RNASE4 DENND1A EPHX2 HES1 HIVEP3 ZNF567 LEPR LMBRD1 SPIDR PLGLB2 DEMA1 SPTB BLVRA ITGB3 SLC25A37 DCAF12 S1PR3 ATP13A3 MARCO TMEM150C UBE2Z SKIC3 ICA1L CETN3 ZNF224 IKZF3 VSIG10 CYB5B RAD50 VAMP4 YTHDF3 CEACAM6 KIF11 SH3RF3 ERAP2 KLHL14 EPPK1 UBE3D RCAN3 CPM TTC5 CEP128 LIPH SCD5 CEP89 IFT80 CLEC1B PEX6 FLT3 UFL1 LTBP2 ARG1 ERV3-1 NAP1L3 CDC42BPA MAP4K3 LEF1 SLFN5 AHI1 BLOC1S5 FAM241A CA4 FECH CEP19 CA1 XPO7 ADAMTS5 CDH2 SRR OSBP2 ANKRD55 WNK3 TDRP RILP COPB1 CRACDL SLC16A7 GCNT2 COL4A4 SFMBT1 RAB27B SLC35D2 NKX3-1 SYNJ2 BEST1 FHIT TRPC1 GPR82 LGALS8 STON2 RMDN1 TENM1 GNG11 CLN8 CAMK1D KLF5 PCDH9 TIMM23 ABCC5 LOC400499 VSIG1 CD177 FARP2 FMO5 CBS CPA3 SCLT1 RGMB SHOC1 UBE3B OLFM4 ZNF33B BIRC5 BTG1 EXOC5 TPD52 EREG NMNAT3 ANKRD44 NET1 SCARB2 BTNL8 MUC20 PLEKHG3 HMBS TMEM156 COCH PROS1 FAM174B NLRP2 ZNF697 NSUN7 MBP LILRB4 CASP5 GLOD5 SSBP2 MORF4L2 PLAAT3 NME7 SLC6A16 FBXL13 MMP8 ACCS ZG16B KIR3DL2 KIF16B IL18RAP DIP2C ZWINT DDI2 CD151 CCDC127 GSTM3 PKP4 CNPY3 FGFR2 C5orf24 ANKRD22 MAN1C1 TMEM86B HLA-DRB1 NBPF3 ADAT2 AFF3 PRKD2 WDR41 ACP6 QTGAL UTRN CLCC1 TCF7L2 NUP155 LPGAT1 CYP4F2 RANBP9 PSMB2 CCL3 WASF3 TRIM58 ENPP2 KLHL3 NRN1 CYP27A1 MYO7B CLEC4C DPF3 HDC FLACC1 MCOLN3 CELSR3 TYMS COPZ2 SLC25A17 MIX23 GMFB RABEP1 MITF ANKDD1A SEC14L1 FANCG DRC12 HLA-DOB CDKN2B CXCR6 GPAM DKK3 RAD54B TUBB2A TMEM273 KMO LTA ASGR2 EHD3 TLR7 CEBPE LRRC8C SLC6A8 KPNA5 PRORP FAM161A NAV1 ARHGAP6 TMEM176B KLHDC10 SLC39A8 ATP8B4 MAP7 BLTP3B WSB1 SUPT3H ARMH1 ZNF514 CCNG2 SEMA4C CCDC7 GRB10 DISP1 MFHAS1 ITGB2 CAMP SLC1A4 LGALS12 GNG2 JUP PROM2 NCK1 EIF4G3 EPHB4 LZTFL1 NARF CPEB2 TRIM13 CCDC50 CXCL5 ZNF496 ZSCAN30 ZDHHC21 CLEC12B MZB1 USP6NL ZNF557 PERP HLA-DQA1 ZNF677 SRSF3 CARMIL1 PTGDR2 GPR34 UROS DGCR8 C12orf75 LUC7L3 ANKRD13A RGL1 DNAJC13 TULP3 ZNF502 BCL2L11 HPSE CCDC146 GALNT2 LINS1 ORM1 SLC67A2 TESMIN DNASE2 GPR22 SYNM KIAA1671 PREPL ZFP69 ZBTB25 CCR1 ZNF846 FMNL2 TTC3 PRELID2 FAM184A TFG SLC24A3 CACHD1 GAS7 TNFRSF13C TRPM6 CD38 LRRN1 ITCH BEND7 CCR3 ESAM FBLN5 TNFRSF17 PLD1 GRAMD1C SBK1 SIRPD CAPRIN2 RNASE1 MUC8 SLC4A1 EIF5A GYPE MRPL30 FKBP5 ACER3 CPT1A NMT2 TAFA2 GAS2L1 H4C8 PTPRJ P2RY12 GSTZ1 ZDBF2 NT5E CHM CD40 NR1D1 AOC2 DUSP5 EPB41 PTGS2 EGF USP51 KCTD15 TBC1D9B SPP1 ABLIM3 DDX3Y FCER1A SPRY1 CLK4 P2RX7 PRDM5 BARD1 IGLL5 CEACAM21 TPM1 MAP3K2 HBG1 SPIN3 SEPTIN10 IL5RA TCEA1 INTS10 PRMT2IP MS4A7 SLAMF1 AARS2 SEMA3C LY6E CHI3L2 SLC8A1 DHRSX HLA-DPA1 GPAT2 TKTL1 SDC4 SIPA1L1 LIAT1 ST6GALNAC3 ZNF154 CFAP97 SELP GOSR2 EMP1 NRG1 MYO6 LACC1 EXT1 YBEY HRK AKIRIN1

Column: Table1.xlsx-D360-Gene
Genes (1090): PRRG4 PFKFB2 SIRPD CYP27A1 ATG16L2 N4BP2L1 MAPKAP1 PELI3 PADI4 COL4A4 B3GNT7 CBS ZNF697 PLEKHA2 ANKRD10 CXCR6 TSPAN3 DDIT4 OASL LNPK VSIG1 COBLL1 ZDBF2 FKBP9 CD47 GPRIN3 BEND7 MSRB3 ERLEC1 ECRG4 CLN8 TRPC1 ROBO1 SLC16A7 TMEM176B PLAGL2 YEATS2 UROS NARF TSPAN2 NKTR NLRP2 ITGA6 HLA-DQB1 SCN3A SYMPK SELENOI GPR84 PLAAT3 ARHGAP15 INPP4B CHI3L2 CUX2 ACVR1C ISM1 VASH1 P2RX7 LARGE1 LGALSL CLEC2B CEACAM1 HLA-DRB1 AMDHD1 BTNL3 TENM1 KANK2 SLC4A1 SLC11A1 SFXN4 PER1 TNNT1 SLC7A5 CRISP3 PRR5L SYNCRIP FAM184A MBTPS2 ZFP14 TICAM2 IFT38 DRC8 SAMD4A ZNF224 ZFHX3 PTCH1 UFL1 KLHL14 P2RY1 FBXO45 METTL8 ASGR2 S100B CXCL8 VPREB3 PAPOLA HLA-DQA1 LINS1 IFI27 TCL1A MARCHF8 LY6E MPP7 CLEC4C CENPW CMTM5 ATP13A3 CCNG2 GFI1 EBF1 DDX17 VPS50 PSPH CCAR1 BARD1 CMPK2 GBP1 TOP2A CLTA GMFB NCAM1 NUDT4 ASF1B EPAS1 CEP63 POLR2K FNIP1 ARG1 P2RY14 EXT1 DCAF4L1 COG1 CLEC1B ZNF10 RPS20 VIL1 HPGD USP6NL ZNF154 HBD SLAMF7 FREM3 CACNA1A MRC1 SKIL SPATA13 FCER1A AVIL NPFF LIPH ITGB2 STK16 TGFA RANBP9 TUBB6 TAP2 PTPRN2 GBP3 OSBPL10 MMP8 HPS3 DCLRE1B MAF NPAT FYRD1 KMT2A TSLIG3A KCNMB1 DDI2 NFYB VSTM1 SMOX CAPZA1 GOLIM4 ACCS PEAR1 PPWD1 ZNF793 SEC22B PASK SGMS2 SIPA1L1 ZNF202 ZNF256 MFAP3L GIMAP8 ATG10 FAM161A MS4A14 CEACAM3 EPHA4 DOK4 MCTP2 WDR41 GCNT2 TNFSF4 HNRNPLL SIGLEC8 TMEM121B KNL1 SLC49A4 TMEM86B IFI6 PARP14 IGF1R PLEKHG1 ZNF502 C3AR1 HPS1 H2BC5 TTC9 POLR2J2 RALGAPA1 TMTC1 CFDP1 TRIM6 CCR3 CYB5B CTIF H1-0 PGM5 NDUFAF4 AMFR GALNT14 HEY1 SLITRK4 PPM1K THBS1 ZNF532 CDADC1 LZTFL1 ENPP5 FECH KIF5C UBXN2A JAM3 MKRN1 PRRT3 SLC30A6 BCL2L11 SLAMF8 IFI44 FBN2 MYOM2 CHST7 TAFA2 C17orf100 RAB36 MED7 TMEM204 NT5C3B EPB41L3 ZNF662 CCDC127 NET1 CASP8 ELAVL1 F11R PLSCR1 CD274 DKK3 METTL6 SSPN MARCO RAB20 MUC8 FEZ2 SF1 INTS10 KLF2 XRCC4 AARS2 MCTP1 ZFP57 SPON1 DENND1A ANG AP3M2 LIX1 LMNA PHACTR1 TMEM88 DRC2 IL15RA SNX19 MYL9 CNTNAP2 SLC22A16 EXOC5 LIPA CTTN GNB4 DAPK2 CELSR1 DLG5 ZNF26 PEX6 PTPRJ C5orf24 CLEC5A CARMIL1 ELOVL6 HCAR3 BTG1 PTGR3 JUP ABHD10 TMPRSS3 FCGR1A ERICH1 UBE3D ITCH EEF1AKMT3 EMP1 GTF2A2 KIAA0319 SLFN13 PDE4DIP LIN52 CUL3 PRXL2A RAB13 SP1 EFHD2 TRIM51 CLCN4 MIA2 CEP55 SPATS2L ZNF638 CTNS VPS9D1 CRACDL LILRA4 RTP4 NAIP MLLT10 ZFY TNFRSF9 HLA-DRB4 MYOF CACNA2D3 KDM5D GOSR2 ZNF366 CLIC5 COLGALT2 ELOVL4 CD36 MAP3K2 LACC1 SUSD4 LAIR2 ALDH1A1 RNASE2 OSBP2 YES1 KIF11 NELL2 ATG7 RNF144B BLTP3B G0S2 P2RY12 AKAP12 ZNF75A ITGB5 PACRGL KLF1 ZKSCAN3 NUP160 GAS7 MSRB2 CADM1 BLOC1S5 SGPP2 SAMD9L CELF2 MS4A7 CFL2 JDP2 TRIM58 PPARGC1A CCDC163 TNFRSF21 ZNF831 USP9Y LRRN3 NADK2 CHN1 CBX3 ADAMTS17 MPHOSPH9 ASGR1 RAD54B PDPR ZNF33B WASL BATF3 KATNBL1 THUMPD3 CHM TLR7 SLFN5 STAT5B TLR6 TTN CALD1 TDRD9 CD79A ATP9A SIRAL2 UTY PRPH2 AKAP19 TOM1 MILR1 CTSL NEXMIF PTGDS TMEM150C ASPRV1 KLF7 TUBB2A PRR4 SCD CELSR3 ABCD2 FKBP1A TET2 PPP6R3 HMBOX1 GLUL BLVRB MARCKS CDKN2B SESTD1 ZBP1 SCARB2 DYNC2LI1 MEST MYZAP FMNL3 ITGA9 NECAB2 CPT1A KAZN LOC400499 HMG20B IRF5 CCR1 SMDT1 TTC21A TIGD1 MTUS1 LCN10 EIF1AY CAMP PSMG4 DACT1 ANKRD55 KIR2DL1 NASP HYCC2 ZSCAN30 TDRP TNIP1 ZDHHC21 CALHM6 SRR LEF1 PABIR3 CDH2 CFD YWHAZ PIK3R6 DMGDH TAFA1 KMO TOR1AIP1 ARL17A MBP PERP TBC1D9B ESAM RPH3AL WARS1 FMNL2 PLD1 FNDC3B HIVEP3 ZFP82 FGD6 SMARCB1 OCLN ACER3 NUP155 USP51 SERPINB9 PIAS2 CABIN1 ZNF703 TGM3 POLH RGS1 GLOD5 CEACAM6 COL4A3 ARK2N LCP2 FRMD3 SHOC1 PAM IGLL5 CLK4 TFEC CCDC136 DEFA1 NLRP7 MINAR1 CNPY3 TMEM252 PMP22 PREPL TSHZ3 NCK1 TSPYL5 RAB27B GATA2 CBX5 ERV3-1 CCL3 CA2 DOCK9 SORT1 CKS2 TTC3 RMI2 ZG16B AGER C1orf56 FHIT UBE3B TAMM41 GPR22 FCRL5 MTARC1 CPEB2 IGH ZNF678 BPI EHD3 FAM174B FAM149B1 MFHAS1 ACTA2 SLC9A7 FHDC1 IFIT5 SLC19A1 LUC7L3 DPH1 FGF13 SLC35G1 RBBP4 PALLD CLEC1A SCAPER PKIG PROS1 ARMCX1 DHRS9 TMEM273 DISP1 FLACC1 MYL4 ATXN1 SLC24A3 EMC1 FKBP1B AFDN DIP2A CEP89 TMEM256 KPNA5 AMIGO1 CR1 SLFN12 CST3 ETNK1 AURKA XAF1 CEACAM21 C4BPA RNF182 ZNF652 IGSF9B CEBPE FBLN5 ZNF624 TMEM185A MIX23 SAMD12 PCLAF UBE2Q1 COPB1 SYNE1 ANPEP IL6ST RPS4Y1 FASLG TRIM13 SCO2 GON7 MARK3 SLC29A1 YTHDF3 MMP9 DGKG LTBP2 PPAT NEDD4L SLC35D2 DHRSX ZNF514 DRC12 PTTG1 KANK1 CCDC71L ZMYND11 NSUN7 EEF1AKMT2 C12orf75 CACHD1 PDK4 FCRL2 RPAIN TYMS MEGF6 RNASE3 IL15 MRPL30 TESMIN SRGAP2 SIKE1 DORIP1 TRAF3IP3 UNC5B MAP7 KLHDC7B SHTN1 FARP2 SULT1B1 STAB1 RHOBTB1 RPS15A ST6GALNAC3 AGTPBP1 SELP TCEA3 ITGB1BP1 VSIG10 TTC39B CCRL2 CNST LCN2 ADAMTS5 JAK2 CYP1B1 TMEM45B DDIAS PLA2G7 ABCG1 SERPINE2 CCDC91 CCDC7 TULP3 NEK3 CAPN3 FBXO9 DMXL2 ANKRD20A1 PCGF5 NCAPH2 THAP9 ASPH CD200 SMCO4 GALNT2 FMO5 PRKDC CCDC32 OLFM4 H1-3 NFXL1 MORF4L2 SFXN2 THADA CDC34 CCDC125 AK5 ADAM23 MRPS30 LOXL3 DNASE2 BLVRA STXBP5 SLC5A9 MXRA7 SLC67A2 NIBAN3 PF4V1 NRN1 DOCK7 PTX3 RBM14 CTSB TNFRSF17 ZBTB25 BOD1L1 ANK3 HMBS NOD2 NAV1 SLC14A1 TUBB1 AGPAT4 CLN6 BATF2 ANGEL2 EML4 SLC37A3 NETO2 PPP2R3A SSBP2 ZNF718 CXCL10 CFAP58 SLC16A10 DNM3 ADORA3 CYBRD1 DCAF4 RUNX2 VAMP5 ELP5 KLHDC10 KLHL3 SNRPN TSHZ2 H2AC7 APOBEC3B KLHL7 PHLDA1 RRM2 RNF213 ZBTB44 ULK4 FRMD4A TLR10 DNASE1 LAX1 SYTL4 CCDC88A EREG KIF16B GRAMD1C DNAJC13 TMEM272 AOC2 CPM SASH1 USP53 TPD52 PLEKHB1 RIMKLB CAVIN2 GPR82 LHFPL2 BAG1 C4orf33 LTF IKZF3 MYL12A H3-7 FGFR2 RGL1 CACNA1E EME2 LETM2 ETV7 AFF3 GPR34 DNAJC15 BIVM KLF5 TRAPPC13 HES1 RFX2 CLEC12B PSRC1 PDE5A SYNM OSM FRRS1 KLHDC8B DOCK4 GNAL LILRB4 MICAL2 MRS2 RAB30 EPPK1 ARHGAP26 RPH3A CARD8 RGPD1 ODAD4 ELAPOR1 SYNC SERPING1 CDCA7 DEFA4 AVL9 H3C3 ACAT1 PPBP DNAAF11 HIPK2 CA1 GSTM4 UTRN MS4A4A SLC45A3 PALM2AKAP2 RHOBTB3 PPFIA4 PRKD2 CLCC1 PTGS2 ZFR GUCY1A1 FAM124B KIR2DL2 S100P CENPA DHODH BMPR1A ZNF496 LY96 SHLD1 CBR3 IFIT1 TULP4 B3GAT1 IL18R1 TCEA1 CCDC149 CD9 GNGT2 SEC22A CEP128 RNF145 MUC20 CLEC12A COPZ2 NKX3-1 DHRS13 TACSTD2 LPAR1 HPSE BMP8B BACH1 VPS35 NCR3LG1 CD59 RILP MCUR1 ITSN1 MRC2 FKBP5 IGF2BP3 DAGLB ABCC5 HRH4 PRSS33 CAPRIN2 GPNMB LIAT1 NTPCR FOLR2 ZNF254 LMBRD1 LTBP1 KIR3DL2 LILRA5 TMEM107 VNN1 PI3 SYNGR1 YBEY ERAP2 RNASET2 LRRC8C RNF130 GCNT1 SMAD5 RTN1 CTNNAL1 IL18RAP FSD1L ARRDC4 INSC TMEM176A HEXIM2 LRRC37A MBOAT2 PAX5 CFH KIR2DS2 GBP5 TJP2 RPS6KA2 STAT1 SERPINF1 LYRM4 ATP8A2 TRIM59 FOXP1 WARS2 ITLN1 PLCL1 IGK TCN1 ARHGEF40 CHPT1 SEC14L1 TSEN2 ERN1 CATSPER2 PDGFC PRELID2 NEXN MYO6 FZD2 TNS1 ARHGEF7 CEP19 FCGR2A TRIM37 UBR2 TCF7L2 WDR11 ICAM4 TREML4 RYBP FBXO32 GNG11 CENPV MAPK1 APOL6 CCL28 SSR3 EIF5A GPAM VILL DDX60L NAP1L3 IFNLR1 KLRC3 BIRC5 OVGP1 LGALS2 SELENOP SLPI EIF3C PRORP RSKR ACP6 BPGM QTGAL CDK6 MYO5C PRKAR1B OAS2 ADTRP ADHFE1 UCKL1 FAS ZNF469 COCH XK SIGLEC1 MAFF ANKDD1A CENPU BOC LPCAT2 IFI44L CCDC17 HLA-DPA1 RHEX GBP4 NMT2 F13A1 WSB1 RNASE1 ARHGAP6 ANKRD22 GRB10 SLC3A1 GM2A DTYMK RIGI GYPA TPST2 FBXL13 RMND5A ITIH4 RUMY1 CD300LB KRT1 SPP1 H6PD TSC22D1 GLB1L RHBDF2 KIR3DL3 GYPB PRUNE2 TNFAIP6 OSBPL5 ANKRD13A TM2D1 ZBTB16 ACSL4 ADAM22 ADRB1 SLC6A8 ACBD6 LSM8 CPA3 TP53I3 EHBP1 CIMAP1B SEPTIN10 ITGB3 EPS8 RPS23 KCNN4 CD40 BACE2 NME7 FKBP8 FAM3B PAQR6 BCL2 MYLK NT5E SPECC1 NKIRAS1 PDGFD KYNU UBE2O RAB33A SPRY1 STRBP ELAPOR2 ATP5F1E ZCCHC2 H4C8 IFIT3 ANKRD13C MTHFSD CUL4A BRAF CSGALNACT1 PLEKHG3 PLGLB2 ABLIM3 DAAM2 CPA5 METTL22 SPATA20 F2RL1 AHSP CD79B LEPR TRPM6 ENDOD1 CNOT4

Column: Table1.xlsx-D360-Cluster_representative
Genes (1017): SLC7A5 CACNA1A ULK4 CCDC127 RHEX ANKRD22 DGKG CAPRIN2 P2RY12 SLC16A10 PLEKHG1 TULP3 LRRN3 ATP5F1E SHOC1 STRBP LIX1 SP1 CCL3 FEZ2 TMEM272 CR1 FNIP1 GMFB LY6E SLFN12 VNN1 SLC5A9 ZNF652 TSHZ3 ADORA3 FHDC1 UBE2Q1 CBR3 GNB4 FGF13 LTBP2 HRH4 CHPT1 B3GNT7 FCER1A CCR1 HMG20B SMDT1 TCL1A MFHAS1 CTTN CCDC7 BEND7 CLEC5A TULP4 DOK4 MFAP3L JAK2 NARF THAP9 CD40 ABCC5 AP3M2 NET1 ANKRD10 TSEN2 ZNF469 MCTP2 FRRS1 PDZK1IP1 MAP3K2 IRF5 IFT38 SSR3 H1-3 UNC5B NASP NKTR VIL1 CHST7 RUMY1 LIAT1 RPS23 H4C8 SELENOP ZKSCAN3 H6PD PER1 CDADC1 TRIM58 KLF1 CNOT4 DORIP1 NUP160 NAP1L3 ENPP5 GPR22 HLA-DRB1 ARHGAP6 CENPA LAIR2 FASLG ZNF502 ACVR1C ZBTB44 RAB33A CARMIL1 KLHL7 ST6GALNAC3 FMNL3 DDI2 GPR82 NCAM1 DCLRE1B MCTP1 PALM2AKAP2 EPS8 NPAT ATP8A2 GYPB DHODH H3C3 ALDH1A1 ANKRD13A TMEM256 PLAGL2 PRKD2 GSTM4 DISP1 HLA-DQA1 OCLN MYL9 SLC9A7 GPAM HIPK2 PDE4DIP BTNL3 CBX5 PERP PABIR3 SF1 TTC3 CLEC1A F13A1 ATG16L2 CPM TET2 CPT1A LCN10 ZFY CARD8 CUX2 ZBTB25 KLRC3 TACSTD2 EPPK1 USP53 BLVRB TMEM252 ASPH ZNF75A COPB1 PLD1 TAFA2 AKAP19 EXOC5 FYRD1 H1-0 ZBTB16 VPREB3 CFL2 ELAPOR2 CHM GNG11 ZNF10 DHRS13 PFKFB2 RILP TAMM41 NEXMIF ZNF718 AKAP12 HPS3 ITIH4 CACNA2D3 ZFP82 RNF213 EMP1 FAM184A SNX19 CLCN4 MYO5C ITLN1 FBXL13 BARD1 CYP1B1 CRISP3 NRN1 LILRA4 RPS6KA2 ERLEC1 DMGDH RGL1 MAP7 KIF11 CENPV SCARB2 FMNL2 ITGA9 ANKDD1A TNFRSF21 PIK3R6 MILR1 MINAR1 MYO6 ZNF624 PALLD GIMAP8 EXT1 SCD ATP13A3 CTSB DEFA4 KMT2A DKK3 HIVEP3 VPS50 CEBPE EHD3 TMEM176A SYNGR1 BACH1 EML4 HLA-DQB1 FNDC3B CSGALNACT1 TRPC1 TRIM13 DEFA1 SLC29A1 CEP55 FLACC1 KLF5 METTL22 SLFN13 MPP7 GFI1 CCDC149 BRAF DRC12 MS4A4A ISM1 ODAD4 CAMP HLA-DRB4 PEX6 ABHD10 CEACAM21 FAM174B SLITRK4 RBM14 TUBB2A SMAD5 HLA-DPA1 CCAR1 CRACDL MICAL2 EIF5A PRRT3 PDGFC FBXO45 VILL OSBPL5 LPAR1 MRC1 RGPD1 ZNF254 ZNF224 TNNT1 CCDC91 KLHL14 PRR4 CA1 CST3 EIF3C CFH CDKN2B CA2 TRPM6 NPFF TOP2A NME7 CYP27A1 SGPP2 IFI27 UROS BATF2 TENM1 PGM5 C4orf33 MEGF6 CCDC71L BPGM KIR3DL2 IGSF9B KLF2 LTF CLIC5 HEY1 MORF4L2 CD36 C1orf56 KANK1 SEPTIN10 TTC9 TICAM2 ARHGEF7 YES1 RALGAPA1 METTL8 MEST ITGA6 ZNF26 ERN1 DDX17 LMBRD1 MAPKAP1 NEDD4L BOC IGLL5 RNASE1 NFXL1 TCEA1 G0S2 BCL2 SYMPK TBC1D9B GRB10 SLC45A3 IKZF3 SAMD12 GON7 ABCD2 ROBO1 ZFP14 RNF130 OSBPL10 APOBEC3B SLC35G1 PTPRJ ZNF678 RMND5A PKIG CTIF KIF5C ARHGEF40 IL18RAP FARP2 AK5 FHIT PPP6R3 PELI3 FKBP1A CALD1 COL4A3 EME2 ADAM22 DIP2A MS4A14 CBS RNASE3 FBN2 RSKR PRUNE2 CACNA1E ADAMTS17 ZNF256 JUP ANK3 METTL6 FECH FMO5 MAF LIPH KCNMB1 ERICH1 TRAPPC13 PTPRN2 FSD1L MYL12A ATXN1 APBA2 UFL1 LYRM4 DOCK7 SPRY1 HPS1 IGH PSRC1 CMTM5 RFX2 C12orf75 FCRL5 AGTPBP1 ZFR ZG16B TNIP1 TLR10 IGK CAPN3 DNAJC15 CELSR3 SCO2 FAM149B1 PPM1K GPNMB TREML4 SGMS2 C17orf100 SSBP2 ZNF496 PSPH TMPRSS3 ABLIM3 HPGD UBE2O INSC TNFRSF17 ARRDC4 MRC2 ZNF514 PLGLB2 SLC14A1 UBE3D GPR34 COG1 BIRC5 KANK2 NMT2 CLEC2B SRR DENND1A MTHFSD EPB41 FBXO32 KLHDC7B GCNT2 ELOVL4 ISG15 RTN1 MYOM2 NKIRAS1 RAD54B TCN1 ADRB1 CLTA RNF144B CTSL MBOAT2 UBR2 SPATA13 POLR2J2 CXCR6 DNASE2 BAG1 MRPS30 RPS20 MAPK1 TLR6 ZNF662 TMEM86B RSAD2 SCN3A LETM2 ACER3 KMO TMEM88 HMBOX1 YWHAZ FGD6 RYBP P2RY1 SLC19A1 HYCC2 ESAM AOC2 KIF16B EPHA4 DDIT4 NFYB ADAM23 RHOBTB3 KATNBL1 TESC INPP4B BLTP3B MUC8 ETNK1 LZTFL1 OSM NCK1 SFXN4 TRIM59 USP9Y ARMCX1 SYTL4 SLAMF8 NAIP AFF3 FKBP5 CACHD1 ORM1 CUL4A JAM3 TIGD1 ASGR2 SYNCRIP PAM GALNT2 PAX5 MLLT10 CCDC32 SLC30A6 LGALSL IL18R1 COLGALT2 DNAAF11 ELP5 LTBP1 CHI3L2 ADGRG1 LRRC37A PMP22 TRIM51 CENPW ZNF697 MPHOSPH9 CTNS IL15 SMARCB1 NETO2 GNGT2 XK RPAIN CCL28 CCR3 BACE2 SIRPD WSB1 IL6ST PDE5A SPECC1 IGF1R LOXL3 MRS2 PTGS2 ANKRD55 PLCL1 XRCC4 DAGLB NAV1 LACC1 PRSS33 TMEM185A DLG5 BOD1L1 CLEC12B TMEM150C MARK3 LEPR FAM124B SULT1B1 RNASET2 RHOBTB1 NLRP7 CLEC4C PAQR6 MBTPS2 TGM3 NKX3-1 MS4A7 KAZN FOXP1 HBD SPP1 ADTRP MMP8 PLAAT3 COBLL1 RNF145 ANPEP MIX23 PPFIA4 STXBP5 AARS2 SLC35D2 S100B MMP9 DRC2 NDUFAF4 DDIAS CD79B CLEC1B BIVM ZFHX3 ABCG1 CCDC88A CCDC17 TDRD9 TDRP CEACAM3 DACT1 LAX1 TSPAN3 NSUN7 CCDC136 CFDP1 EEF1AKMT3 TNFSF4 DCAF4L1 SELP DMXL2 KIR2DL1 WARS2 ITCH ITGB1BP1 MSRB3 LSM8 MRPL30 LNPK RNF182 ELAPOR1 AVIL SELENOI SEC22B BLOC1S5 CD300LB SRGAP2 CLN8 TCF7L2 ARHGAP15 GTF2A2 SLC6A8 BMPR1A CNTNAP2 THUMPD3 DHRSX CCDC163 DTYMK ACAT1 SESTD1 PRKAR2B AVL9 RRM2 PRR5L DOCK9 RIGI ZDBF2 TNS1 ZNF33B TTC21A ZNF703 SLC11A1 ZSCAN30 NUDT4 BPI COX7B SEC14L1 AURKA SLC49A4 STAT5B CD200 RAB27B NTPCR NEXN LUC7L3 GNAL TP53I3 UCKL1 ERAP2 PPWD1 BTG1 ITGB5 DDX60L SERPINE2 ELAVL1 LINS1 IDO1 EREG BLVRA ZNF831 LMNA TOM1 USP51 CPEB2 KLF7 BCL2L11 SERPINF1 CASP8 EBF1 SFXN2 RAB20 PLEKHA2 SLC16A7 MARCO RAB36 AMFR GLB1L DNM3 SLC24A3 TMEM176B TTN H2AC7 SSPN PPP2R3A IGF2BP3 CEP89 F11R LEF1 SYNC IFNLR1 CFAP58 CBX3 RBBP4 OSBP2 TJP2 PLEKHG3 TESMIN ANKRD13C CKS2 ANGEL2 FREM3 KLHDC8B LIN52 VPS35 RIMKLB CLK4 COL4A4 NUP155 ZNF202 PTCH1 ANKRD20A1 PDK4 ZNF793 STAB1 TYMS HNRNPLL HEXIM2 ZNF638 HES1 BMP8B MXRA7 NLRP2 NT5E RANBP9 UTRN CDH2 SLAMF7 MIA2 H2BC5 SESN3 GAS7 B3GAT1 ADAMTS5 MCUR1 RXRA FKBP9 WDR11 ZNF366 C5orf24 EIF1AY JDP2 TRIM37 TAFA1 GALNT14 CABIN1 HMBS PLEKHB1 ZFP57 MBP INTS10 SUSD4 PTX3 SLC67A2 CADM1 CASP5 ITGB3 ITGB2 WDR41 CAPZA1 DCAF4 RGS1 UTY RUNX2 RPS4Y1 ENDOD1 MTUS1 RPH3AL COCH FRMD4A KPNA5 SNRPN CDCA7 LRRC8C TSC22D1 SH3GL3 CDK6 EHBP1 GPR84 ELOVL6 TRAF3IP3 SKIL TOR1AIP1 GOLIM4 LGALS2 PHACTR1 CATSPER2 PPARGC1A LILRA5 PRKDC ASF1B TPD52 HPSE PEAR1 TRIM6 RAB30 ZDHHC21 GUCY1A1 TMEM273 CTNNAL1 CELSR1 ATP9A TSPAN2 STK16 GPRIN3 ICAM4 SCAPER LCP2 SMOX WASL PPAT ACSL4 PF4V1 PROS1 CD9 UBE3B YTHDF3 SLC37A3 H3-7 GCNT1 CXCL8 DAAM2 RPH3A SYNM MARCKS BATF3 DNASE1 CENPU VSIG10 OLFM4 MED7 SIGLEC8 GM2A POLH FAM161A CHN1 SPON1 FBLN5 ITSN1 UBXN2A KLHL3 SLC3A1 DPH1 CNST PRPH2 CLN6 N4BP2L1 ANG ACBD6 PREPL ERV3-1 KDM5D NEK3 VASH1 PLA2G7 DYNC2LI1 FCGR2A LOC400499 FKBP1B MARCHF8 ARG1 PRORP ACCS CPA3 CCDC125 PDGFD PTGR3 NADK2 CFD SASH1 LCN2 AFDN TM2D1 PHLDA1 TMEM107 EFHD2 CD47 AMDHD1 CELF2 KLHDC10 CEACAM1 FOLR2 PCGF5 GRAMD1C ADHFE1 AGPAT4 TSPYL5 FCRL2 TCEA3 ARHGAP26 CEACAM6 YEATS2 CNPY3 VSIG1 TNFRSF9 KRT1 PACRGL USP6NL DOCK4 SLC4A1 ZNF532 VSTM1 RPS15A PCLAF KNL1 GLUL ATG10 TMEM204 COPZ2 PTGDS CEP19 THBS1 TMTC1 YBEY SIGLEC1 CYBRD1 MTARC1 ARL17A P2RX7 TMEM45B SHLD1 GOSR2 NT5C3B LILRB4 EMC1 TLR7 EEF1AKMT2 THADA FZD2 OVGP1 SEC22A FGFR2 ZMYND11 RNASE2 GLOD5 DNAJC13 CUL3 PRKAR1B CCNG2 LARGE1 CEP128 RAB13 PRXL2A ACP6 EPB41L3 CPA5 TPST2 PDPR KIAA0319 EPAS1 CCRL2 SYNE1 PAPOLA SLPI C3AR1 PIAS2 ZNF154 ECRG4 QTGAL NCR3LG1 MYZAP NIBAN3 TTC39B AGER ETV7 KYNU SPATA20 TGFA TSLIG3A SIRAL2 FAM3B CEP63 PSMG4 CLEC12A ATG7 MUC20 SIPA1L1 TSHZ2 CLCC1 SERPINB9 ARK2N SLFN5 PTTG1 PRELID2 KCNN4 SLC22A16 F2RL1 TUBB6 RMI2 TMEM121B CYB5B
